Paper: PMC7920775
Gene lists read by software from the paper's tables and supplementary files (Rummagene). Names were converted to human gene symbols, whatever the organism studied; row order is not kept.

Column: ECE3-11-2040-s001.docx-3-Protein-coding_gene; ECE3-11-2040-s001.docx-4-Gene; ECE3-11-2040-s001.docx-6-Protein-coding_gene; ECE3-11-2040-s001.docx-7-Gene
Caption: The complete mitochondrial DN**A**  Appendix S1  Click here for additional data file
Genes (13): MT-ATP6, MT-ATP8, MT-CO1, MT-CO2, MT-CO3, MT-CYB, MT-ND1, MT-ND2, MT-ND3, MT-ND4, MT-ND4L, MT-ND5, MT-ND6
